Source: Rummagene, which extracts columns of genes from supplementary tables. Genes are given as human symbols even where the study used another organism, and not in the table's order.

Genes (15): SUOX, XDH, SOD2, AOX1, SOD1, MTARC2, NOS3, VEGFA, MMP9, GPHN, MOCS2, NOS2, CAT, DKK1, ACTB
Column: jdb-13-00008.nxml-Table_1-Unnamed_0

Paper: PMC11943026
